Gene lists read by software from the paper's tables and supplementary files (Rummagene). Names were converted to human gene symbols, whatever the organism studied; row order is not kept.

Genes (10): DGCR8 DMRT1 FGF9 RBMY1A1 RSPO1 SF1 SOX3 SOX9 SRY WNT4
Column: gb-2010-11-4-205.nxml--Locus
Caption: is itself upregulated by SOX9 and several other secreted signals (Figure 2; see Table **1**)  Genetic loci involved in sex determination in vertebratesSRYSOX3SOX9SF1FGF9WNT4RSPO1DMRT1DMYDM-WDGCR8RBMYTSPY

Paper: PMC2884537
